Paper: PMC9445436
Source: Rummagene, which extracts columns of genes from supplementary tables. Genes are given as human symbols even where the study used another organism, and not in the table's order.

Column: DataSheet2.CSV--gene_name
Caption: Click here for additional data file
Genes (98): ABI2 ABR ACTN4 ADAM32 ADAM9 ADAMTS12 AFF3 AMN1 AP2A2 ARNT2 ATP11B BSPRY BTRC C1orf198 CADPS CBFA2T2 CCDC93 CDC73 CDH6 CENPF CEP192 CFAP221 CFAP251 CHRNA6 CLSTN2 CLUL1 CNTN4 COL22A1 COL4A1 CTBP2 CTNND2 CUEDC1 CWC22 DAPK1 DIP2C DMRT1 DNAI1 DNM3 EPB41L1 ESCO1 FAM13B FAT3 FNDC11 GAL3ST1 GALNT7 GLP2R GOLGA7 GRIN2A HELZ IFT80 INO80D KLC3 L3MBTL3 LAMA5 LSM14A LYPD6B MBTD1 MMP16 MON2 MRGPRD MYO1D NBEA NBPF10 NIPBL NOTCH2 NSD3 PCLO PIP4K2C PRPSAP2 RAB11B RAI1 RICTOR ROBO2 SAFB SEL1L3 SF3B1 SFPQ SHISA9 SLC25A21 SLC35F1 SLC60A1 SLC71A2 SLCO3A1 SNX27 SP3 SPART SPATS2L SPEF2 STK32A STX6 SUDS3 SUPT5H TLCD3A TMEM181 ULK2 ZC3H11A ZNF704 ZNF830

Column: DataSheet3.CSV--gene
Caption: Click here for additional data file
Genes (80): ABI2 ACTN4 ADCY3 AFAP1L2 ALAS2 APOC1 APPBP2 ARGLU1 ARL5A BCL2L11 BEX1 CCNG2 CCR4 CDC73 CDCP1 CEP78 CFTR CKAP2 CTSH CTTNBP2NL DSTN DYNC1I2 ECT2 EDNRA EPCAM ETNK1 FCER1A GK5 GPM6B GPX7 HOPX IKZF4 JAG1 KDM5B KIF20B KIF5B LGALS3 LLGL2 LTK METTL8 MPZL1 MYO5C NFAT5 NOS2 NOTCH3 ODF2L OSBPL3 OSBPL5 PCF11 PFKP PLEKHA1 PLP2 PPP1CB PROM1 PTPN11 SCTR SEC61A2 SEL1L3 SH3BGRL SLC40A1 SMC5 SMPD3 SPATS2L STAM STMN2 SYNE2 TACSTD2 TMEM176A TMEM176B TMEM181 TOP2A TSPAN15 UPK1B UXS1 VCL VEZT WSB1 YJEFN3 ZBTB1 ZNF292
